Gene lists read by software from the paper's tables and supplementary files (Rummagene). Names were converted to human gene symbols, whatever the organism studied; row order is not kept.

Genes (5): FOXA1, GBF1, KMT2C, SPOP, TP53
Column: 41388_2023_2668_MOESM1_ESM.pdf-8-Unnamed_7
Caption: In order to determine whether the DACH**1**  Supplemental Figures

Paper: PMC10238272
